Source: Rummagene, which extracts columns of genes from supplementary tables. Genes are given as human symbols even where the study used another organism, and not in the table's order.

Genes (5): CCL2 CXCL5 CXCL8 IL6 NRGN
Column: 1471-2334-13-250.nxml--Unnamed_0
Caption: file 3: Table S2. Next, we assessed whether there is a possible correlation with CD**4**  A-C: Spearman correlations between selected transcript signals and CD4 count, Nadir CD4 count, and viral load control group(A) Control groupCCL2CXCL5IL6IL8NRGN(B) LVL group(C) HVL groupTranscript

Paper: PMC3680326
